Paper: PMC9326170
Gene lists read by software from the paper's tables and supplementary files (Rummagene). Names were converted to human gene symbols, whatever the organism studied; row order is not kept.

Column: fphys-13-886261.nxml--Enzyme
Caption: such as DNA damage response, chromosome condensation, and cytoskeleton organization (spindle morphology and segregation) (**Table 2**)  Ubiquitination and deubiquitination machinery and targeted substrates work to regulate oocyte development and functionE2 enzymeUBE2SVihUEV1 & UBC13UBC9E3 ligaseAPC/CRFPL4CRL4MIB2PRKNDUBUCHL1UCHL3
Genes (9): IL17RB, MIB2, PRKN, RFPL4A, UBE2I, UBE2S, UCHL1, UCHL3, ZUP1
